Paper: PMC2632920
Source: Rummagene, which extracts columns of genes from supplementary tables. Genes are given as human symbols even where the study used another organism, and not in the table's order.

Column: gkn982.nxml--Symbol
Caption: were PID-related. So, finally, we have a list of 26 suspected PID candidate genes (**Table 1**)  Identified PID candidate genesCD4CD9CTSGFADDFYNGZMBIGF1RIL2RBINSRIRAK1ITGB1JAK1JAK2KITLRP1MAPK14PDGFRBRELARIPK1SOCS1STAT3THY1TRAF1TRAF2TYK2XRCC5
Genes (26): CD4 CD9 CTSG FADD FYN GZMB IGF1R IL2RB INSR IRAK1 ITGB1 JAK1 JAK2 KIT LRP1 MAPK14 PDGFRB RELA RIPK1 SOCS1 STAT3 THY1 TRAF1 TRAF2 TYK2 XRCC5
